Paper: PMC8381732
Gene lists read by software from the paper's tables and supplementary files (Rummagene). Names were converted to human gene symbols, whatever the organism studied; row order is not kept.

Column: Data_Sheet_1.CSV--name; Data_Sheet_1.CSV--shared_name
Caption: Click here for additional data file
Genes (34): CDCA5, GINS2, TTK, CEP55, CDT1, TOP2A, ASF1B, UHRF1, RAD54L, PRC1, NUSAP1, CDCA3, CENPF, CCNB1, UBE2C, TACC3, POLQ, DTL, KIF2C, TK1, TROAP, KIF20A, HJURP, AURKB, TPX2, TRIP13, CDC20, AURKA, ASPM, CDCA8, SPAG5, CCNB2, NCAPG, CKAP2L

Column: Table_2.XLSX-Sheet1-hub_genes
Caption: 33 hub genes including the top 30 genes of MCODE score in Module 1 (**Supplementary Table 2**)  Hub genes  Click here for additional data file
Genes (33): CDCA3, TOP2A, CEP55, NUSAP1, RAD54L, UBE2C, TK1, AURKB, NCAPG, TTK, CDCA5, CCNB1, CDT1, ATF3, ASPM, KIF20A, UHRF1, HJURP, ACTC1, AURKA, SPAG5, ACTG2, CDCA8, GINS2, CDC20, KIF2C, TROAP, CCNB2, TRIP13, DTL, TPX2, ASF1B, PRC1
